Paper: PMC6875207
Gene lists read by software from the paper's tables and supplementary files (Rummagene). Names were converted to human gene symbols, whatever the organism studied; row order is not kept.

Column: ECAM2019-9781675.nxml--Gene
Caption: CA, USA and made by Sangon (the sequences of the primers are shown in **Table 2**)  Summary of the qRT-PCR primer sequencesCYP1A2ReverseCYP2C9CYP2C19CYP2D6CYP2E1CYP3A4GAPDHβ-actin
Genes (7): CYP1A2 CYP2C19 CYP2C9 CYP2D6 CYP2E1 CYP3A4 GAPDH
